Paper: PMC4640868 (part 1 of 4)
Gene lists read by software from the paper's tables and supplementary files (Rummagene). Names were converted to human gene symbols, whatever the organism studied; row order is not kept.

Column: pone.0142061.s001.xlsx-Table_B-Table_B_qPCR_primers
Caption: manufacturer’s protocol. All siRNAs were On-TARGETplus pools purchased from Dharmacon/GE Healthcare (Table A in **S1 File**)  Supporting Information Tables. Table A: Dharmacon siRNAs. Table B: qPCR primers. Table C: RNAseq and ChIPseq read information. Table D: Genes measurably expressed across all 4 cell lines. Table E: Genes substantially altered following NKX2-1 knockdown. Table F: Genes with consistently altered expression following NKK2-1 knockdown. Table G: Canonical pathway gene sets found enriched by two-class GSEA. Table H: Canonical pathway gene sets enriched in each individual cell line. Table I: Top 100 up- and down-regulated genes in each cell line. Table J: Genes substantially downregulated with NKX2-1 knockdown in 3 cell lines. Table K: NKX2-1 binding site associated genes. Table L: Canonical pathway gene sets enriched among NKX2-1 binding site genes. Table M: Overlap of substantially regulated genes and binding-peak genes (Summary). Table N: Overlap of substantially regulated genes and binding-peak genes.(XLSX)  Click here for additional data file
Genes (8): BCL2, EGFR, NKX2-1, GAPDH, WNT5A, TP53INP1, HMGA2, SFTPB

Column: pone.0142061.s001.xlsx-Table_E-Table_E_Genes_substantially_altered_25_down_or_upregulated_following_NKX2-1_knockdown
Genes (730): SLC19A1, MCAT, RRAS, C1orf159, ASCC2, PSAPL1, THAP3, ABRAXAS1, MAP7D2, ZNRF2, MYG1, SLC9A2, PHLDA3, SYCE2, PHTF2, CASZ1, SMARCD1, LRMDA, POPDC3, GINS3, FBXO5, DVL1, ADPRH, MTMR14, GULP1, PINK1, FANCG, CSGALNACT2, EIF4EBP1, PLXNA1, PGBD3, CRELD2, ESPL1, ANKRD11, RELT, SPRYD3, DPP7, KMT5A, CDK2, MMP15, ZDHHC12, NR2F6, RCCD1, GCAT, CENPK, TTYH1, FUOM, KCTD5, DHX33, BIRC5, ANO2, SFT2D3, MAB21L4, TMEM201, RFNG, MARK2, CHRAC1, ZNF358, PSMC3IP, KRT13, ARK2N, DSCC1, MED22, KREMEN1, LIPH, PKIA, KISS1, DUSP8, CYP1A2, GLMP, CEP57L1, PIGX, SLC1A1, MSL3, PIGO, ALG10, CDCA5, EXOSC4, SPARC, FAM222A, SLC39A14, PREP, RAB5C, DUT, TBC1D10B, LGMN, GLRX5, UBASH3B, DCPS, PRPF31, CHMP6, WDR76, EIF4H, ENTPD6, YJU2, VAV2, RTEL1, GSKIP, CHTF18, ESCO2, SMPD4, ZNF784, RFC4, RPA1, TGOLN2, TATDN2, TIPE1, SLC12A9, CENPH, STRADB, THAP7, B3GAT3, GNAZ, TECPR1, WWOX, INSIG1, UBE2S, HOMER3, DCP1B, TMTC4, ANXA1, PMVK, CCN2, RFX2, NRG1, LYSMD1, TUBB2A, TMSB10, CCNE1, IL1RAP, SLC75A1, CCN1, CALM3, RELL1, SLC29A3, TMPRSS13, ALG10B, CHRNA5, ACOT7, LASP1, AURKB, MICAL3, D2HGDH, MPP2, JOSD2, NEIL3, GAS2L1, EOGT, SLC6A13, PRTFDC1, IFI6, DCK, CEP15, TPM1, USP20, TWF2, TINAGL1, MZT1, MYC, EXOSC6, ARHGEF18, CDC6, ARPC4, MKNK2, MAD2L1, HOXB13, RAD18, TSPAN13, ECT2, CENPM, SMPD1, COL4A1, EMP2, BDNF, RAD51, RBBP8, STARD3, TONSL, SVIP, HOXA1, PPM1G, MLLT6, ABT1, MIS18A, INTS14, DAD1, CPSF4, UQCC3, FSCN1, IMPDH1, UBL4A, PCLAF, CCDC34, RABEP1, SLC25A10, IRS1, BRI3BP, ZNF672, DGCR6, FAM161B, TRIB3, SGF29, ZNF114, RPUSD1, FZD2, KIFC3, MAL2, MED26, NUP85, HINT3, BACC1, LIMS2, ASL, DAZAP1, PCK2, PDGFRL, ENOPH1, MRPL41, TCF7, SRD5A1, FDXR, ATP6V0E2, PAK4, ZNF684, CEBPB, LMCD1, MAPK3, RHOBTB2, LYPLA1, PTTG1, NET1, FAH, CLTB, PPDPF, TMOD3, ZNF696, DBF4B, FOXE3, FAM89A, PSORS1C1, LIMK1, CAV2, CIB2, PRMT7, CNNM2, STIMATE, MCM2, KIF18B, SLC35A2, SNAI1, SDC2, RNASEH2A, CACFD1, ELMOD3, TOP2A, METTL22, BTBD9, MAP2, CCNY, EPB41L2, CLN6, CHFR, CASP2, TLE2, ENTREP1, OSGEPL1, NEK5, OLFM2, KHDC1, MRPL49, IKBKG, CRB3, SH3BGR, DNAJC5, EPHX4, KCTD7, RNASE4, STYK1, ARL2BP, MAD2L2, CLEC2D, ELOVL3, DLG2, ADCY6, ZNF414, NUBP2, TRAPPC12, ZNRF1, WDR18, CD68, LRRC46, SLC7A5, FZD5, RDH13, INPP5B, ZNF492, TEF, TRIP13, MAD1L1, E2F2, ZNF213, C4orf46, TSPAN6, SGCB, TLE5, PIGS, TRIM29, SPOP, CEP72, DDIAS, TOMM20, DHRS13, RPP21, RCL1, CDT1, SPRR1B, DHRS2, BOLA3, PORCN, FBXL14, MBD3, MECOM, ELL, HDAC7, FAM174C, BIN1, BIRC3, SUZ12, TEDC2, RTN4R, MAP2K4, TMEM45A, SLC9D1, OXTR, CLGN, UPP1, BCL7B, PPP1R14B, TK1, FBXO31, TTC7A, JUN, HCST, ANOS1, RNF139, GPR39, NAA60, LRATD2, JUND, GINS2, VPS4A, RGCC, PGAP2, SRSF12, CD83, SIN3B, FAAP24, EXTL2, RGP1, SLC16A5, ZNF444, UHRF1, EFR3B, RHOF, PPP1R11, INTS10, LOXL2, MYL4, CCDC6, CAPN15, MSANTD3, MYBL1, AP3S2, SMIM29, ACHE, NMU, MIEF1, CDKN2D, PC, CDC42EP4, CPLANE2, FUZ, SIRT3, BCL2L1, ORC1, EXO1, TMEM134, XRCC3, DPYSL3, SMTN, USE1, TGFB2, C12orf75, CFDP1, HES2, RASSF1, RRBP1, BCAR1, SMURF2, TMEM182, TLNRD1, ARHGAP45, MSI2, MID1, OSMR, DHFR, GPR160, FBXL18, CDCA3, PIAS4, EDN1, HMGB1, AIFM2, DNA2, SEMA5A, TOGARAM2, TMEM80, VOPP1, TELO2, CDC45, FGD3, SNX10, IVL, EXT1, EFNA5, DMWD, VCF1, MT2A, ZNF697, PKMYT1, SLC45A4, NR4A1, GPT2, STXBP6, FIGNL1, CEP55, PPP1R9B, RBM4B, ATG4D, HTRA1, NAV2, ABCB10, THSD4, CENPP, EHD1, RHBDD2, PTBP2, TMCC1, GID4, NKX2-1, LIN54, RFC3, CITED2, SKA1, SLC66A2, OIP5, DHODH, SHMT1, ASF1B, YIF1A, GAK, TBC1D2B, OR2W3, XYLT2, SLC36A4, TBC1D17, SKI, GJA5, LMNB2, RPRD1B, DOLPP1, TRO, HACD1, ZBTB17, DTX3, WDR62, AP1S2, DUSP7, GIPC1, METTL9, KIF24, TMED2, FBXL19, MS4A15, TMEM43, NDST1, NIBAN2, CDKN2C, TICRR, ABHD8, PPP1R14A, ZBED2, CRYBG2, TOR2A, FBXO4, EFNB2, NTHL1, ABHD17A, ACOT8, NXN, AGPAT2, SACK1G, LRRCC1, FA2H, SDC1, TPRN, ECI1, LRFN3, ITGA6, AKT1, TSEN15, CENPO, CSPG5, ORAI3, SLC66A1, NTN1, CCDC125, CNN2, FKBP5, NRBP1, NDUFS5, DRAP1, SEMA7A, JPH1, ACOT4, CHAC2, TM2D1, THOC6, HEG1, SLC30A9, TRAIP, ARMC7, SYK, QSOX2, SOCS2, MFHAS1, OLFML1, NCAPD2, GTPBP1, L1CAM, ARL6IP6, PCNA, RAB15, ZFP91, MAFF, PDZD4, MT1F, WNT7A, DCLRE1B, MAP2K2, RPS6KA4, ARHGDIB, COL9A2, OCRL, COMT, CHPF, MCM5, RAB3B, C9orf40, BEX5, CNST, ARAP1, SIK1, PIN1, ZNF205, RHOB, MTMR8, IDH2, EPB41, SLC2A4RG, MAPRE3, MAP4K2, HMGB2, POLD1, C17orf58, PHF19, APOBEC3B, KRT80, THBS1, PPP1R1C, FLVCR2, TEPSIN, CARD19, DR1, VSIR, FBXL7, SLC29A1, THRA, SDF2L1, CLDN1, GPC4, CAV1, SSBP4, SLC37A4, TIGD2, ICAM3, COL4A2, SHMT2, FXN, AGFG2, MED10, ZNF488, KIAA1549, VKORC1, ASPSCR1, MMP28, MED30, GPR137B, ELK3, NR6A1, LAMP5, PLK4, NMB, BGLAP, LRATD1, SMC1A, RAD9A, GCNT1, RECQL4, FTH1, TBC1D2, GPR87, BCL9L, IGFBP7, SUN2, BRCA2, DIAPH3, MRPL58, COCH, PLEK2, LRRC8C, MYBL2, USP22, MAPK4, DDA1, MCM7, ADGRL1, SLC38A4, ALDH4A1, CCND1, NBL1, MTHFSD, SLC5A6, CDCA7, TMEM143, HMGN1, GTSE1, GPRIN1, ACOT2, UBTD1, ICAM1, ARPP19, NECAP2, BARD1, STX2, NRM, SEMA3B, RGS20, NCAPG, UBAP1, FOXRED2, PDLIM2, NAT10, ABCB9, PPP1CA, EGR1, GALNT18, SORBS3, OARD1, NEURL1, PLD6, ACVR2B, GINS4, GCHFR, SLC35D2, EPHA2, RPUSD2, CDKN1A, OGFRL1, SARAF, LRRC20, EGFR, ULBP2, BBIP1, ZNF787, TCF19, GDF15, CENPW, RAPGEF1, MTCH1, LOXL1, DPY19L3, TIMP3, RAB11FIP5, DUSP1, EVI5L, NELFB, CENPU, MOGS, CDCP1, KRT4, TPRG1L, AAK1, FBXO2, NR1D1, IFT25, SHCBP1, SPC24, ANKRD1, LHFPL6, MNS1, CDK9, MAP4, LIG1, ZDHHC23, C19orf33, PPP1R3B, SGO1, ZNF668, MCM4, KLHL21, RAC3, CHST6, PMM1, TBCEL, SART1, DTL, UBE2C, FAM241A, SLC20A1

Column: pone.0142061.s001.xlsx-Table_E-Unnamed_2
Genes (525): SPAG16, PTPRM, TRAK1, ADTRP, OGA, SOS1, TSEN2, KRCC1, DYNC2I1, ZNF485, CDC42EP2, TMEM117, ARL4C, SLC11A2, MTERF2, KMT2C, MYOZ1, LIME1, NUB1, IRF2, TENT5A, RIPOR1, VAMP1, BCL11A, CTSO, IDUA, RALGPS1, FGF11, ITGB8, APOL2, ISM2, NPDC1, A4GALT, PRDM2, PIK3CB, ZNF117, APOM, MAML2, ZNF286A, ID3, EEF1A2, SYTL2, PTGR2, CABLES1, ATR, GREB1L, NHSL3, MAP3K5, SH3RF1, ECHDC2, KLHL17, PGGHG, TYW2, PHLDB3, MYCN, GUCY1A1, DYRK1B, SAMTOR, SQLE, PLA2G6, STON1, SYT15, AKAP9, TGFBR3, NEIL1, FOXP1, HERC6, TMEM150A, KAZALD1, TAC3, SCD, SHFL, OBSCN, ALS2CL, IFT74, MAP3K12, PTPN13, SATB2, WDFY3, PNMA3, LGALS3, ANK1, BLNK, MOCS1, ITPR2, ADAP2, SEMA3F, HOMEZ, ZNF32, RBM41, FNBP1L, MORN3, MTMR3, PTP4A3, CBL, TBCK, TRPA1, AK9, MRPL30, MPV17L, TEKT4, SLC1A3, MEIS1, TEX2, TRIM52, GALNT6, CLYBL, CLOCK, BBS10, SLC7A7, C2orf42, EGFL8, INTU, ZNF81, ACADL, GABPB2, COL5A2, HSPA1L, ZNF821, IGIP, BEND3, CACNA2D1, ABCG2, RALGDS, DMRT3, ATP11C, GALNT17, KDM7A, DPH5, PRR15L, SLITRK6, BAZ1A, ZNF717, JADE3, HECTD4, PNISR, ZSCAN4, HOXA4, PLEKHG5, PNRC1, PAQR5, ACSL1, ARHGEF25, HEY1, PDGFA, H2BC21, PFN4, LRSAM1, SC5D, CDS1, ENPP5, FAM117B, ZNF121, GMPR, IRF9, NINL, VAV1, DUXA, PTPRG, DDB1, C2orf68, STK39, KIFBP, HERC3, CD58, DCBLD1, CPEB3, SCAMP5, ZNF112, SLC28A3, SETD7, HPDL, PGBD4, WNT10A, ZNF573, DNAJC28, ZMIZ1, CSAD, ZBTB4, PPP1R9A, ID2, SLC7A2, FOXA1, DOK4, STAT6, RHPN1, PLEKHG4B, ZNF432, ARRDC3, RNASET2, CARNMT1, HEXIM2, RASSF2, IFT70A, POPDC1, ALDH3B1, DUSP18, VPS13C, ZNF786, ZNF276, PDCD4, S100P, OAT, SLFN11, TET1, POLI, PLCD4, SMAD7, NME2, DLC1, KIF27, PRR4, DOCK11, SEMA3C, IL18, SYT7, ZFC3H1, TRPV1, COX7B, BBX, NEK9, MERTK, CXXC5, TDRD1, EML3, MIER3, TMEM132A, PLEKHA2, BRWD1, PAQR7, HK2, ZNF283, SACK1B, DNAAF2, SH3BP5, H2BC9, TTC32, HMGCS1, GLUL, ZNF345, THSD7B, AMER1, TTC39A, MET, ZSWIM5, GJB7, UPK2, CPEB2, USO1, CSKMT, CYP4F3, VPS9D1, LCOR, ARMH3, MNT, UQCC1, EML1, ZNF253, INHA, MSX2, POLR3G, TNRC6A, LTBP1, LRBA, RPL13A, IL15RA, CYP1B1, BCAT1, TUBA1A, ZNF223, CEBPA, RNF213, KDM5B, RABGAP1L, ADIRF, MORN1, NANOS1, RANBP2, EPPIN, BAZ2B, KRABD2, TMPRSS12, LARP6, GPATCH4, MYSM1, UBN2, USP34, MID2, KCTD15, HOOK3, TRIM24, NSG1, EVA1B, MLYCD, TMEM17, TRIM21, ZNF524, EPSTI1, DHRS4, ZFP3, AHCYL2, SCARB1, RNF215, ATXN7L1, CHD9, ATP9A, ENC1, CRIP2, NBEAL1, DHX29, SUFU, ABHD16B, S100PBP, PLXNB1, ANKRD22, ZBTB1, AHNAK, SLC12A6, SMAD6, PIK3C2B, NDRG1, ATG14, VWA2, INHBB, FIGN, TRIM13, XG, PRSS12, CDC14A, MORN4, ANKRD29, VPS13A, NBEAL2, MATCAP1, SAMD11, PEAK1, PITPNM3, GOLGA1, WFDC11, PLXNA2, UNC80, ZYG11A, PRSS35, GOLGA8A, HLA-DQB1, ZIC5, EFHD1, DORIP1, SYNE4, FBXO17, ZFP42, LFNG, ANKRD42, FAM43B, IGF1R, IFNAR2, TNFRSF25, CREBRF, THBS3, SLC2A14, DICER1, CFAP45, ARHGAP42, TP53INP1, CFAP300, RPS6KA5, RBM25, TLCD5, ZNF467, CCNG2, STEAP3, BPTF, JAG1, ANKRD46, SLC46A3, HGSNAT, IPMK, B3GLCT, CYP26A1, ADAMTSL5, CRIM1, MUC15, ANKRD52, RFX5, DNAI4, DDTL, GNE, BASP1, ATP8A1, CASP8, S1PR2, H2AC6, MSMO1, TNFAIP8, TACC1, GLCCI1, SLFN5, ANXA8L1, ZNF280D, BTBD8, NCK1, ARHGEF10L, DDIT4, UACA, PARD3B, PSD4, SP6, CBLB, GCC2, MTMR9, PEX39, GAN, DNAJC15, C3orf52, CHIC1, DOCK7, CAB39L, FRAS1, REST, ARID4A, PLD2, MACROD1, MDFI, PADI2, NUDT13, CELSR1, KPNA5, ABHD6, ADRA2C, NCOA3, SLC30A2, FBF1, SLC16A4, BMP7, ARHGEF3, MIPEP, FAM151B, IDH1, H2BC5, CCDC149, PIGP, PPT2, IDI2, RBM48, DUSP10, INTS6L, AKAP12, AGR2, HCLS1, BIVM, LYPD6B, SOX2, CES4A, CACNG4, SIDT2, MARCKSL1, ADGRV1, PKD1L2, SLC4A11, FRAT2, FHIP2A, HILPDA, ADGRF1, ZBTB3, ZNF217, MARCKS, AKAP3, TRIM2, ZNF747, DDR1, BCL2L11, VPS33A, NINJ1, SATL1, ZNF652, STK10, H2BC11, LRRK1, NRCAM, RNF182, THNSL2, SHC2, MCEE, PAK1, CCNJ, TSLIG2, ACYP2, DAAM1, PCSK6, CRACR2B, ZFYVE9, SLC6A4, DGKA, EPHB2, EXOC6B, ZNF547, ZNF552, TRAF5, CHML, MTERF1, ATRX, NHLRC3, NPTXR, MTUS1, MRM1, PPM1H, UBE3D, ZHX2, CHD7, FDFT1, MYORG, IGFBP5, FBXW8, VILL, GPD1L, ZNF605, ARHGAP29, DRAM1, NUDT19, ZNF780B, VAV3, DRC9, BIRC6, RAB19, MDN1

Column: pone.0142061.s001.xlsx-Table_E-Unnamed_5
Genes (642): MLLT6, KIFC3, COMMD4, SVBP, TM4SF1, UBL4A, TATDN2, SEMA4C, AP3S2, TNFRSF6B, CD47, E2F6, EIF4E3, DOHH, RPS6KA4, MAPDA, MRPL23, ENOPH1, RBM38, PDLIM2, AAMDC, PRELID2, PSMB10, PPP1R14B, SH3BGR, CCDC12, MLLT11, SPRYD7, RAB42, MAP2K4, MZT1, GNG10, TYRP1, DPYD, ZNF428, CCNY, SIRT6, NDUFS5, PMVK, PHLDB2, SLN, DCPS, PREP, PMM2, HCN2, ENTPD6, FAP, KCTD17, ATPAF2, ABHD17A, SLC66A2, PSME3, TFDP1, CENPA, PPM1K, SFXN2, WDR4, RPS27L, MAP4, CRB1, MED22, TMSB15A, PPP1R3B, MRPL42, LTB4R2, GLS, TASP1, ZNF696, SAMD5, GNG4, MAPK9, IGF2BP1, TK1, JOSD2, GRK2, PCOLCE, TTYH2, RPS21, POLR3K, DVL1, FBXO41, TOMM7, PLEKHB2, IMPDH1, PLEKHH3, MID1, EVI5L, CHST3, PI15, CCND1, RNH1, PAK4, MINK1, MRPS18C, SKI, POLR1H, TMEM45A, TRAK1, RHOBTB2, IRAK4, GUCD1, MAP4K2, REEP6, MAFK, YRDC, MOB3C, CIB1, KLHL21, TOP2A, CCDC28B, LRATD2, YES1, CCL16, ADPRH, ZMYND19, TIMM8A, HDAC11, GIPC1, TM2D1, MATK, KLF16, SLC12A7, GMCL1, SLC35D2, RPL22L1, CDK9, RABEP1, FKBP11, XYLB, NDUFAB1, LAMTOR4, DUSP9, FBXW9, PLAAT3, DPF1, GPC4, ZNF853, FOXRED2, DGCR6L, TRAK2, TIMM13, GAK, AARD, BMAL2, TBC1D16, CCDC102B, CTPS1, TMOD3, PLCD3, CFLAR, BNIP3L, OGFRL1, DUSP7, PDSS2, ZNF333, CITED4, EDN1, NUDT1, RNF166, C9orf40, PDRG1, MAP2K6, BOLA3, PINK1, TECPR1, SLC25A10, LSS, SLC46A1, CCDC32, ARL2BP, MMP1, CHRNA9, MIEF1, SIVA1, NTPCR, RPL35A, TMEM141, BECN1, OTULIN, ASS1, FLVCR2, LYPLA1, CCDC169, RPS12, OSGEP, GLIPR2, BEND6, PIGF, CPA4, LZIC, WDR82, SSNA1, RHOBTB1, CXCL5, NSMF, DHODH, GPRIN1, BIRC5, MTMR14, NF2, VCPKMT, EXOSC5, VCF1, IBA57, ASL, NEIL2, UCP2, CORO2A, OIP5, NAT9, NECAB1, SMARCD1, PRPF31, SNX11, LIMK1, ATP5F1E, NRIP3, KCNN4, PSMD9, ANKRD39, METAP2, MAFG, SAPCD2, GPR153, IFT46, ATP5MK, BAK1, CCNE1, WSB2, HIGD2A, RRBP1, RCC2, GLRX5, MMP10, EED, ELK3, MRFAP1, MSI2, ATP5F1D, OLFM3, HTRA4, LMO4, EPB41, C7orf57, USB1, NAA60, SLC30A9, RFLNB, RNF139, RALA, CFAP126, TXNDC17, PELI1, USP22, ARL4A, KMT5A, POLR3H, ZC3H7B, MTARC2, AIFM2, METAP1, ST3GAL2, RPUSD2, USP20, CALHM5, GGCT, OAZ2, RILP, TMEM81, SCHIP1, ANAPC11, GINS2, ZNF697, SSBP4, CASP2, RPL39, SYTL2, NBPF14, NR2F6, LIX1L, LGMN, NDST1, NAT10, CDC6, MCOLN2, RBM4B, MAP2K3, SCN9A, PRKAR2A, NOS2, ADORA2B, MAPRE3, SORD, MRPL49, CYP2E1, GPT2, SLC35A2, CCDC6, RASSF1, BAG2, CSRNP3, KCTD6, PRRX2, UHRF1, DTX4, SMIM3, MAP2K2, STIMATE, DDA1, NDEL1, HMGB1, LYSMD2, FBXW2, CBS, INTS10, ACVR2B, FOCAD, TMEM208, TLNRD1, ARHGEF26, SHMT1, NME2, FEM1A, TWF2, SMURF2, SMDT1, TMEM250, C2orf76, NBL1, SH3PXD2B, TXLNA, PPP1R9B, STK11, FAH, GTPBP1, MTHFSD, ZFP91, YWHAE, ATP5ME, DEXI, FRMD3, CERK, SLC45A4, UPP1, ADGRA2, ARF3, LASP1, HES6, ESRRA, MDP1, CARD19, SELENOW, PYCR3, EGFR, XTBD1, ZKSCAN3, RAB40C, PTS, NKX2-1, ADORA1, ZNF787, ZNF706, CACFD1, DOK6, PPP1R14C, PEX16, OCRL, TIMM29, RGS20, DMAC1, BDNF, ECI1, DIRAS1, CDCA7L, NAA10, RAP2A, PTRH1, PHLDA3, NR3C1, CBX1, NECAP2, TBC1D2B, SLC25A17, SNAPC2, SUN2, RECQL4, RAI14, NOPCHAP1, COPS9, TMEFF2, NT5DC3, VOPP1, NPM3, NTM, PDE4A, UBE2S, RNF122, LRRC20, HEATR3, PHTF2, RSAD1, HIGD1A, ULBP2, BMAL1, ABHD11, PUDP, CIAO3, INSIG1, STRADB, MZT2A, SUZ12, MFSD1, CXCL1, H2AZ1, IGFLR1, TEKTIP1, MRPS35, VAV2, CHPF, EIF4H, SLC25A25, DR1, PSMC3IP, DDX51, PC, MAN1C1, PIGO, GMPPB, VPS4A, DHX33, DESI2, SMPD4, RPS29, LRRC49, C15orf40, LIN52, BTBD9, FUZ, HPS1, TELO2, CYB5R2, ITPKA, SLC19A1, ADO, ARPC4, THEM4, GCHFR, CEMP1, MAMDC2, RABL2B, ACADS, CSNK1G2, RBX1, TIMM10B, UVRAG, NUDCD2, PARD6A, BCHE, FOXRED1, GID4, PMM1, POMP, SNAP29, HBEGF, RPLP2, KITLG, SLC37A1, JAKMIP2, CHD5, CCNDBP1, CALM3, RPIA, FBXO4, ZNF284, NELFB, PDZD4, MICOS10, KNSTRN, AAK1, SDSL, ANKRD11, THTPA, ZNRD2, DSTN, UBE2Q2, MFAP5, SBNO2, ATP6V0E2, DHFR, PPP1CA, RAB5C, CMPK1, GPR173, ICAM5, TEDC1, CCNB1IP1, AIF1L, ZBTB2, AP1S2, MARK2, CPSF4, FA2H, SZRD1, HDHD5, ZFP37, PKIG, SAMD4B, GTF2H3, TRAF7, UBE2G2, FBXO33, NFATC2IP, DFFB, SLC75A1, HMGN1, HNRNPA3, CHCHD7, MAPKAP1, RGS3, RAB3D, ZFYVE21, MED30, TOR2A, HOMER3, ITGA6, RGS2, RAB15, ANTKMT, IKBKG, SLC7A5, JPH3, PFDN6, H2BC9, EFHD2, STX3, TEPSIN, AURKB, HINT2, BCL2L2, FBXL19, PPM1G, DMAC2L, C1orf74, CAPN15, YIF1A, APRT, SFXN3, PARD6G, THRA, RBM3, CSK, TSEN15, GRWD1, USP12, BAG1, MAMLD1, SLC29A3, ARPP19, AKT1, ITPA, HIRA, GDPD1, NHEJ1, KATNB1, TBC1D14, TOMM20, MCTP1, RCL1, INTS13, RTN4RL1, PPP1R14A, C12orf57, FTH1, NBPF1, ASCC2, RAB11FIP5, S100A10, HAUS7, DAZAP1, SCOC, MORN2, DMC1, DOCK5, SCLY, KDM6B, BOP1, NAPB, TMEM80, OSGEPL1, RPRD1B, BLOC1S2, RPL29, TP53INP2, CCDC125, REEP1, MRPS14, TPRG1L, DTWD1, GSKIP, PPP1R11, SAMD1, SYBU, GPR176, EGLN2, ENPP4, NFIX, PAX9, CEP15, COX14, MBD3, ZIC2, FBXL14, GALK1, RAPGEF1, CFDP1, TMSB10, TTC7A, DNAJC5, ATP5MC3, SART1, TSPAN6, PPP1R3D, BMERB1, SPRYD3, KHK, PGAP2, LMNB2, H2AZ2, DDHD2, RTF1, EGF, SFT2D3, MZT2B, GPR137B, SLC12A9, SVIP, EHD1, ABT1, MSL3, FAAP24, CDC26, SNAP23

Column: pone.0142061.s001.xlsx-Table_E-Unnamed_7
Genes (410): BCAS3, BFSP1, DDR1, EEF1AKMT1, SLC2A13, ZKSCAN4, FAM161B, TMEM38B, MAB21L3, ARSD, DOC2A, SAMD11, TSACC, TMEM187, MC1R, KDM6A, MINDY1, CDKL1, AMMECR1, MED19, RREB1, KRCC1, PLEKHB1, DCP1A, HGSNAT, PIM2, TMEM130, F5, VCL, DNAJC16, TMC7, GPR3, FNDC3B, PTGIS, SCNN1G, ZFP36, SCNN1B, ZNF425, NRG2, TLCD1, VGF, ZNF253, MYLK, H2BC21, SLC31A2, BIRC3, CA2, H3C10, SYP, ZNF578, GPR180, EVA1B, C19orf44, TP53INP1, CSAD, PARP14, ADGRB1, FBXO8, THAP10, SGMS2, MOSPD2, BRWD1, SHROOM1, LENG1, CNTFR, TNRC6B, DKKL1, RIMS2, FHIP2A, CHIC1, RNF215, NPTX1, INTS6L, PKDCC, FICD, RASGRP2, ERMAP, DRAM1, ZNF625, PGM2L1, C3orf62, DNAJC28, ATP9A, SLC38A2, CYP2S1, KREMEN2, BLCAP, NUAK2, MTMR9, NDST3, MYCBPAP, GPRC5C, PNPLA6, TRIM6, CHRNA3, CAMKMT, FAM169A, TJP2, ID1, CFAP206, TGFB1I1, TBC1D2, RFPL4B, SAMTOR, ID2, NFIA, GOLGA1, SC5D, H2AC8, EFNA4, TRIP11, AMDHD1, ZNF821, SFRP2, SLC35G2, BMPR1A, ZNF608, MSANTD2, TMEM64, TRAPPC9, B3GNT7, KDM7A, SNX10, SOCS5, VPS52, ADGRL3, SMAD7, LLGL2, MLYCD, GABPB2, IMMP1L, MSMO1, CHST14, NFKBID, CLOCK, PIERCE1, HES1, CXXC4, ZNF274, CLIP3, NCOA3, SPAG1, ARRDC3, RIN1, LYPD6B, SLFN13, SMAD6, PARP9, C1QTNF6, SATB2, CPEB2, CREB3L4, IGF1R, IGFBPL1, TYSND1, THNSL1, SKIDA1, STIM2, CACNA1G, PDGFRA, LINGO1, ZNF519, TOX, CHST12, FBXL2, CHGA, ADCK1, ZDHHC22, CTSZ, NFAT5, CRACR2B, MFAP2, SIX4, IFI6, PDGFA, ZSWIM5, ZNF117, SFRP4, ZSCAN9, PISD, ZNF823, CDKN2B, CCDC74B, BHLHE40, MXD4, ID4, USP30, ZNF860, CACNB1, REEP3, PRTG, BMPR2, TCIM, B4GALT1, CD248, SGK1, IRF2, SYNGR2, PPOX, IRGM, TTC32, IFFO2, GALNT6, CCDC24, CRYAB, BCAM, ENO3, SOX5, ETV6, ADAMTSL5, APOE, KLF10, DKK1, CREBRF, CHD7, FOXG1, PIK3CB, COMP, DDT, SPAG4, CNOT4, USP27X, EGR1, PACC1, MIER3, PCDH10, CDKN2C, TMEM151A, NHLRC3, BTBD8, E2F7, BMP4, CORO6, FXYD5, ITGB8, PIGL, CXCL16, ERCC4, CTHRC1, DHFR2, DTX3L, KANK4, MMP11, PIANP, PTPRJ, ZNF138, SLC16A6, HYAL2, KPNA5, ZNF341, SLC2A10, RTBDN, SPRY2, DPPA3, ATP13A2, GRINA, ZC3H13, SQLE, MECOM, TSPYL2, PPL, XKR7, RTN2, FST, ZNF501, AMER1, GPR27, ELMOD2, C1orf56, L1TD1, PRDM10, ZIC5, GPR137C, ABHD13, TMEM267, STAP2, SCAMP5, ARHGDIG, TOPORS, SULF2, CWF19L2, C1QL1, ZNF606, PYROXD1, CBLB, WNT2B, IGFBP3, LMBR1L, LGALS3BP, FGFBP3, EPDR1, RFX1, KMT2A, HEY1, PRG2, PPP1R13B, PTPN6, SALL2, SIRT5, ZBTB26, SWT1, ZBTB4, SLC4A11, LIN7B, CGREF1, CDH10, DEPDC4, CDH23, TM7SF2, PIGP, MN1, PCDH9, S100PBP, ZEB1, KBTBD7, PCDH18, ADORA2A, HAS3, H2BC5, CDH6, CCDC92, NOL4L, IGFBP4, LAMP5, TMEM42, SOSTDC1, SLC48A1, TAGLN, SIX5, JUP, TAPBP, GJD2, YY2, ABCC9, CSPG5, POF1B, FOXE3, RNF213, RASA2, MICA, IGDCC3, HSF4, TMEM254, POMZP3, DDX3Y, NCEH1, SRSF12, CTSO, NOG, ID3, UBLCP1, CXXC5, GSPT2, ATP1B2, CGN, TMEM214, CLDN3, EBI3, DNASE1, ACP2, SEMA6A, ANG, CCNE2, KCNC3, ZNF217, CITED2, ROBO1, AGER, CYBRD1, TMEM179B, IFT70A, KCNK6, ZNF57, CCN2, FBXO46, SLC6A6, TMEM8B, GPR75, ZBTB18, LATS1, BMP5, DERL2, SLC9A6, HOXB8, CSF1, TYROBP, ZFP36L1, PPP1R13L, ZBTB6, RUFY2, MDK, TMEM135, KIFBP, CD276, SENP8, ZBTB25, KDELR3, GREB1L, SNIP1, AP3B2, GBP5, ZNF134, DNASE1L1, LMLN, SIX3, WNT10A, DLX2, SEMA4G, DNAJB9, SLC34A2

Column: pone.0142061.s001.xlsx-Table_E-Unnamed_10
Genes (460): ENTREP1, CITED2, PPFIA3, CAVIN2, HOXA6, SLC35A2, LSMEM1, GCNT2, YIPF3, EPHA4, SCN4A, RIPOR3, PPFIA4, ESRRA, SMPD1, ACOT2, ANKRD37, PPP2R5B, ABCA3, LRRN4, SLC7A5, TNFRSF10A, GRK5, RRBP1, FUT3, CREB3L1, SKI, JAG2, THRA, GNPTG, MGP, DPF1, DGCR6, GADD45A, DUSP6, GJA1, UBTD1, FA2H, SDR16C5, RNF148, TYMP, FNDC5, REX1BD, IKBKG, CLPTM1L, TP53I13, ALAD, SGSH, LPL, STOM, RFTN1, SACK1A, TMEM61, SLC35D2, POR, BARX1, PPT1, TGFB1, SLC6A11, RBMS3, ELL, PTAFR, STIMATE, NDUFS5, ANKRD34A, TMEM134, UPP1, CCR10, IL1R1, STOML1, PRPF31, TOR2A, CNGA3, AHCYL2, PRR7, ELK3, FRZB, CD55, HCAR1, CPM, PTGS2, ANGPTL4, TFPI2, ATG16L1, PLA2G3, TTC22, JOSD2, SNX25, ATG16L2, TOR4A, SLC25A37, ALDH2, CAPN15, KRT4, FOXRED2, SLC45A4, DYNC1I1, ACO1, ARAP1, ADORA2A, CHRNA1, DAAM2, PINK1, LRATD2, FZD9, INSIG1, AQP3, ESM1, SDC1, HBEGF, NRK, RTN4R, F3, CFD, SVOPL, TSPAN6, RFLNA, KLF2, SPRYD3, IGFL2, DHX33, SFTPD, MPRIP, CD6, KAZALD1, GLS2, LEPR, DACT2, IL10RA, SDC4, MMP1, MMP13, NICOL1, NOSTRIN, TM2D1, PLAT, LIPG, SLC46A1, EDEM1, IRX3, WIF1, H2AC20, B3GNT6, ACER2, COL27A1, GLS, RNF166, SYNE1, CX3CL1, OBP2A, CDH5, SNX21, EHD3, SLAMF7, MFSD1, ANKRD1, IKBKE, DMBT1, ICAM1, SLC45A3, NOMO2, SUSD2, CLN8, SOCS1, PLAUR, CEBPD, SPRY4, PPM1G, ATP11A, LCAT, CRTC1, PLA2G6, HMGA2, EXOSC6, EGFR, CCL20, FAM184A, CTSK, SCEL, FLVCR2, TREM1, AMIGO3, VEGFA, ETV5, SLC37A4, FN1, UFSP1, NKX2-8, WDR18, CAPN8, THBD, ITIH5, HTRA1, RTN4RL2, ASPHD2, CCNE1, CLEC3B, LIF, FZD8, RPS6KA4, PAG1, SFT2D3, TNK2, ST3GAL1, TAOK3, LOC391322, ADGRF5, FYN, TNFRSF10C, CLDN23, TEPSIN, LPIN1, ABCA4, SLC39A8, INTS10, TMEM160, KRT15, EVA1B, GOT1, TUBB2A, MVD, CD274, GPRC5A, ATP12A, GABBR2, DLK2, WFDC3, FAH, PPP1R14A, EDNRA, B3GALT6, MPZL2, PSEN2, GPHRA, ADCY9, NELL2, TLNRD1, TDRD10, PLAU, VSIG1, FZD1, C1orf116, ARHGDIB, SLCO2A1, SFMBT2, LAMP3, CHST10, ESYT3, SAPCD1, GPR137, APLN, ANKRD11, INPP1, SYTL4, CAMTA2, TIMP3, NPTX1, GOLGA8A, VDR, ACOXL, SART1, ITPKB, HEY1, LIX1L, OVCA2, A4GALT, SP5, TMPRSS2, LMO3, TPRG1L, ADORA1, GZMM, MAD1L1, HEPH, ABHD16B, DIPK1B, DNTTIP1, KIAA1549, LGMN, CCL22, TMEM259, LSS, C15orf62, AKR1C3, MROH6, WDR91, NAPSA, EME2, DPP7, PTHLH, OLFM2, HOMER3, DPYSL2, RNF19B, EFNB1, SLC25A10, NAT10, REEP6, CORO1A, SHISA2, COL1A2, PORCN, EPB41, SLC67A1, TSPAN9, CRELD2, FAM171A2, GGTLC1, CXCL2, DOHH, GADD45G, LIPH, SORBS1, UXS1, RTEL1, IL1RAP, PDE4B, PER1, ENPP3, ASCC2, NPC2, LRATD1, BRICD5, CEMIP, ST3GAL5, ALDOC, PREP, IRF2BPL, SMAD1, GNA14, ABHD17A, GHDC, NGEF, CHPF, NRP2, ETS1, RFLNB, FAM89A, CALM3, HADHB, RAB4B, SH3BGR, SHE, ABCB9, SCG5, ADCK2, KCNQ5, SPARC, PENK, GNA15, TMC8, C2CD2L, TLR2, TLE4, SLCO4A1, RASSF10, ENTPD6, TMEM213, ITPKA, SLC47A1, SIRT7, SLC34A2, TTLL11, ICAM5, TNFSF15, HSD11B2, ST6GAL1, ACHE, TXNDC17, CCDC28B, PDE7B, TMEM185A, LRFN3, NAMPT, SDF2L1, MMP17, SMPD4, MAPKBP1, GDF15, NLRP12, EVI5L, RIMKLB, MAPK3, B4GALNT3, GMDS, TRIM3, SLC5A6, ENPEP, DCPS, SLC75A1, MAPRE3, OCRL, SUN2, CASKIN1, CTSS, PAEP, MIB2, SPTB, FBXL19, COL12A1, MOGS, NBL1, PLXNA2, PCSK1N, MLKL, FBXL8, ASL, P4HA2, TNFRSF9, FAXDC2, ABCB10, ZDHHC9, MON1A, EHD1, NR2F6, HSF4, TP63, CLTRN, SFTPB, ABHD14A, KRTCAP3, IL6R, CCDC102A, ALKBH7, PLAC1, TMT1B, ANTKMT, GAK, DHODH, CA12, DERL3, AP1B1, EFR3B, CDK9, BMPER, TBX2, HAPLN2, SNX30, MGAT1, MRPL49, MFSD2A, COL8A1, LY6K, PRODH, FAM43A, ANKRD16, THEM5, PHACTR3, RNF122, SLC9A5, SLC25A42, COMTD1, KCNK5, SLC60A1, PKP3, UNC5CL, LIME1, GIPC1, MAP4, EPHX3
